Gene lists read by software from the paper's tables and supplementary files (Rummagene). Names were converted to human gene symbols, whatever the organism studied; row order is not kept.

Genes (10): AR, ATN1, ATXN1, ATXN3, ATXN7, CACNA1A, CHMP2B, GFAP, NEFL, TBP
Column: v1.xml-Table_1-Affected_gene

Paper: PMC2998573
